Gene lists read by software from the paper's tables and supplementary files (Rummagene). Names were converted to human gene symbols, whatever the organism studied; row order is not kept.

Genes (14): CD163 CD274 CD4 CD68 CD8A CTLA4 GZMB HES1 ICOS JAG2 KDR NCAM1 PDCD1 VEGFA
Column: CAC2-45-747-s001.docx-1-Marker

Genes (16): APOBEC3A CCR2 CD36 CD93 CLEC12A CLEC4E CSF3R CSTA IMPA2 JAG2 LGALS2 MCEMP1 MPEG1 S100A12 SPARCL1 TREM1
Column: CAC2-45-747-s001.docx-5-Gene

Genes (20): CTLA4 DUSP1 ENTPD1 FOS GADD45A GPR183 IL1R1 IL1R2 IL7R JUNB LAIR2 MT-ND2 MT-ND5 PKM PMAIP1 REL SRGN TNFRSF1B TSC22D3 ZNF331
Column: CAC2-45-747-s001.docx-6-Gene

Paper: PMC12328091
